Source: Rummagene, which extracts columns of genes from supplementary tables. Genes are given as human symbols even where the study used another organism, and not in the table's order.

Genes (67): TNFRSF1B, TOP2A, SORL1, ZNF598, CDC45, SNAP23, SOS2, BCL6, SEC24B, PARP1, G3BP2, JPT1, CD83, BAK1, KIF2C, CDCA4, RAD51, ATR, XRCC5, FKRP, GIMAP5, EIF4A3, NRAS, SMARCC1, PAPOLA, ECPAS, NLRP1, USP24, PLEKHF2, SOS1, TNXB, HDAC7, TP53BP1, YWHAQ, CENPF, HRAS, PARP9, CARD8, ADH5, ERCC4, RELB, GNL1, MRPL19, TNFRSF1A, STAM, UBAP2, MSH2, NOD1, CEBPG, DBN1, SEC23B, ERCC6, BAX, ZNF43, DAXX, MSC, PLSCR3, DISC1, YES1, RNPS1, ING4, BARD1, ABTB1, COG4, SNRNP70, EXOSC5, NOLC1
Column: pone.0196909.s011.docx-0-OFFICIAL_GENE_SYMBOL
Caption: Excel sheet shows the genes associated with the pathways indicating the functional categories embedded in each list.(DOCX)  Click here for additional data file

Genes (65): ESR1, PRKCD, ABCB1, IL12RB2, WHR1, ATXN2L, ABI3, DBNL, SELP, HNRNPU, FAHD2A, SKA3, TCF7, EDN1, PPP3R1, MAP2K2, MAPK11, CXXC1, PAK2, LSM7, PRKDC, PTCH1, TFEB, MED16, VIM, IL16, ITGB7, R3HDM1, MTOR, PTGES3, GMNN, NHERF1, RAB30, HLX, NEIL3, IRF2, BUB1B, STAM2, IKBKG, IBTK, ISG20, PPP2R5E, PICK1, PKN2, PRKCQ, ESCO2, PPIG, PARP3, PIAS2, RUVBL2, MAP2K7, XPA, PSMB10, USF2, EZH2, IRAK1, PAK3, PLD4, SQSTM1, SELPLG, XRCC2, BLM, PPP1R8, SLC7A7, RABGAP1L
Column: pone.0196909.s011.docx-0-OFFICIAL_GENE_SYMBOL_1
Caption: Excel sheet shows the genes associated with the pathways indicating the functional categories embedded in each list.(DOCX)  Click here for additional data file

Genes (63): IL4R, GSTP1, PSMB1, TOR2A, CASP7, MAP3K7, PPP1R12A, TSC22D3, DUSP2, CASP8AP2, DUT, ARHGAP12, LIMD1, NBN, RINT1, NFKBID, ENO1, IGBP1, LPP, LBH, APC, SORT1, ME2, AURKB, CASP6, GRAMD4, RUNX1, EP300, ABI1, PCSK5, RTN4IP1, RCAN3, NEK2, CKAP2, SUV39H1, PBRM1, AIP, CBLB, MCM5, LDHB, CCL2, E2F2, FBRS, PXN, APOE, FYN, CHEK2, PIKFYVE, LRCH3, CXCL12, CTNNB1, PDPK1, APAF1, MAP3K2, BIRC5, NUP62, BRMS1L, SOCS1, PDCL3, MCM4, CASP3, WBP2, N4BP2
Column: pone.0196909.s011.docx-0-OFFICIAL_GENE_SYMBOL_2
Caption: Excel sheet shows the genes associated with the pathways indicating the functional categories embedded in each list.(DOCX)  Click here for additional data file

Genes (65): PTPN6, SRC, EBAG9, CD247, SP3, TIFA, CTBP1, CDC42, CDK6, BCAP31, NFKBIE, PTPN11, NDFIP2, CDC25C, CRLF3, TMTC4, SH2B2, EXO1, ICAM1, MDC1, PLD2, NFATC3, DCLRE1C, PTPRB, RAD21, CCNQ, NKAP, PDLIM1, NFKBIA, NFKBIB, RSPO4, RAD23B, CCNE2, PTPN18, TRAF2, GRB2, NFKB1, STMN1, GMCL1, PRORP, USP6NL, GSK3B, FBXO44, IPO5, RHOA, HUS1, PML, RPL28, NFIL3, TRMT2A, NFATC1, ESCO1, ARHGDIA, NFKB2, SMC3, PSME3, CD8B, DRAP1, SLC28A1, ABRAXAS2, FAM8A1, RFXANK, SSR1, EMD, PCTP
Column: pone.0196909.s011.docx-0-OFFICIAL_GENE_SYMBOL_3
Caption: Excel sheet shows the genes associated with the pathways indicating the functional categories embedded in each list.(DOCX)  Click here for additional data file

Paper: PMC6005569
